Paper: PMC9339642
Gene lists read by software from the paper's tables and supplementary files (Rummagene). Names were converted to human gene symbols, whatever the organism studied; row order is not kept.

Column: fonc-12-921194.nxml--Target_mRNA
Caption: are able to facilitate risk stratification and guide clinical decision-making for GIC patients ( **Table 1**)  Prognostic lncRNAs and circRNAs that function by a ceRNA mechanism in GICsGCGCACRCECESCC
Genes (59): HES6, NFIB, CCNE1, ZEB1, MYCBP, APC, ULK1, CDC25A, E2F5, NEK2, MACC1, TROAP, FBXW7, CD274, BRCC3, SIRT1, ELK1, GALNT3, PBX3, USF1, SLAIN2, CREB5, DDX5, FOXP1, SORT1, FOXK1, SPAG9, KDM1B, COL5A1, EGR2, ERBB2, HMGA2, IL17RD, MYC, VIM, STAT3, SIX1, YAP1, ST6GAL1, IL6, E2F1, FSCN1, FLT1, ANGPT2, PTEN, TCF7, MAP3K7, LATS1, AKT1, HMGA1, EZH2, VEGFA, TCEAL1, HOXB13, BCL9, IRS1, RABL6, ZEB2, YY1
